Paper: PMC10643353
Source: Rummagene, which extracts columns of genes from supplementary tables. Genes are given as human symbols even where the study used another organism, and not in the table's order.

Column: main.nxml--Unnamed_0; main.nxml--Marker
Caption: EC, 53 with GC, 34 with CRC, and 67 control subjects (Fig. 1, Supplemental **Table 2**)  Discrimination of candidate markers for gastrointestinal cancers in plasma cohortROCKCNQ5C9orf50CLIP4ELMO1ZNF582TFPI2C13orf18SDC2ZNF569
Genes (9): SDC2, CLIP4, C9orf50, ZNF582, RUBCNL, ELMO1, KCNQ5, TFPI2, ZNF569

Column: mmc1.docx-2-Marker
Genes (6): ELMO1, C9orf50, KCNQ5, CLIP4, ZNF582, TFPI2
